Paper: PMC2873957
Gene lists read by software from the paper's tables and supplementary files (Rummagene). Names were converted to human gene symbols, whatever the organism studied; row order is not kept.

Column: pone.0010709.s004.xls-Sheet1-OCT4_and_SOX2_motif
Caption: their significant 2-fold up- or down-regulated expression upon OCT4 knockdown in NCCIT cells [6] (**Table S3**)  Regulated genes in NCCIT cells upon OCT4 and SOX2 knockdowns in relation to the 6 different OCT4 binding modules.(0.03 MB XLS)  Click here for additional data file
Genes (49): A1BG, BAG3, CAMK2D, CBFA2T2, CCN2, CDC42EP1, COL4A1, CRABP1, CYP4F2, DPPA4, EMP1, FOXB1, FOXC1, GDF3, GFOD1, GSPT2, HESX1, ICMT, ID2, IL11, IL2RG, KCNE4, KCNK10, KDELR3, KLHL5, LGALS3, LGI1, MACROH2A1, MAP3K8, NANOG, NR2F2, PACS1, PAK1, PLAU, RASGRF2, RHCE, RHD, RIN2, RUNX1, SFRP2, SLC7A7, SYTL2, TNC, TOM1L2, TPM1, TPST2, TXNRD1, USP44, ZNF398

Column: pone.0010709.s002.xls-Sheet1-HGNC_symbol
Caption: which are both positively regulated (including OCT4, SOX2 and NANOG) and negatively regulated genes (**Table S1**)  Genes correlated with an OCT4 bound region in NCCIT, NTERA2 and H9 cells.(0.04 MB XLS)  Click here for additional data file
Genes (31): ATAD2, CCL2, CCN2, CSMD3, DUSP6, EOMES, EPHA1, GALNT8, GAP43, GCNT2, HESX1, HOXB4, IL1RAPL1, LHX5, LRRTM3, MAN2C1, NANOG, NKX2-2, OLIG3, PBDC1, PIP5K1C, POU5F1, PPP2R3A, SHC3, SIX1, SOX2, SP8, SPRED1, TAL1, TNC, ZIC4

Column: pone.0010709.s003.xls-all_CHIP-chip_targets-all_peak_regions_detected_for_peak_scores_0_5
Caption: the identification of 6 distinct putative modules of OCT4-binding and transcriptional regulation (Fig. 6, **Table S2**)  Genes identified in the 6 different OCT4 binding modules.(0.19 MB XLS)  Click here for additional data file
Genes (445): A1BG, ADAMTS6, ADGRL2, ADNP, AEBP2, AKAP8, ALG9, AMN, AMN1, ANKRD40, ANO3, ANP32A, APP, AR, ARHGAP32, ARHGEF26, ARHGEF9, ARMCX5, ARPC5L, ASCL1, ASPHD2, ATP6AP1, ATXN3, AUTS2, AVEN, BAG3, BARX2, BAZ2B, BDNF, BLMH, BPIFC, BRS3, CA8, CABCOCO1, CACNA1C, CALY, CAMK2D, CAPS2, CBFA2T2, CBR3, CBY1, CCDC102A, CCDC191, CCDC85A, CCN2, CCN5, CD300LB, CDC42EP1, CDH10, CDHR1, CDR2L, CDYL, CEP57L1, CHD4, CIT, CLEC4A, CLEC7A, CLRN1, CMTM1, COG3, COL12A1, COL21A1, COL4A1, CPT1B, CRABP1, CSF2RB, CSPG5, CTDP1, CYP4F2, DAXX, DCLRE1C, DCUN1D1, DEFB114, DESI2, DHDDS, DIDO1, DNAH5, DNAJC22, DNMBP, DPCD, DPH6, DPPA4, DPYSL2, DRP2, DUSP6, DYM, DZANK1, EBF1, EBF3, EIF3H, EIF3K, ELP2, EMP1, EMP2, ENOX1, EOMES, EPHB3, EPN1, ERCC4, ESX1, ETV1, EXOSC7, FAM156B, FAM90A1, FBXO15, FBXW11, FGF14, FGFR2, FIBCD1, FICD, FIGN, FLAD1, FLRT1, FMR1, FOXA2, FOXB1, FOXC1, FRAT2, FRS2, FTO, FZD5, GABRA5, GAGE10, GAGE12E, GAGE12G, GAGE12H, GAGE13, GAGE2A, GAGE7, GAGE8, GALNT1, GALNT17, GALNT8, GARIN5A, GBF1, GBP6, GBX2, GCNT2, GCNT3, GDF3, GFOD1, GGTLC2, GHITM, GIMAP5, GJC1, GNPDA1, GPC6, GPR101, GPR3, GPR84, GSPT2, GSS, H2AC19, HAPSTR1, HAUS4, HBG2, HEPACAM, HESX1, HHIP, HMGXB4, HOXB6, HOXC10, HOXD12, ICMT, ID2, ID3, IFI16, IFITM3, IFNAR1, IGDCC4, IL11, IL1RAPL1, IL2RG, IQSEC3, IRF8, JADE1, JHY, JPT1, KCNE4, KCNK10, KCTD10, KDELR3, KIAA0319L, KIFBP, KLF7, KLHL13, KLHL5, KRT6B, KRT75, KRTAP11-1, KRTAP19-7, KSR1, LBR, LGALS12, LGALS3, LGI1, LINGO1, LMO4, LONRF3, LRFN5, LRIG2, LRP5, LRRC51, LRRTM3, MACROH2A1, MAD2L2, MAGED2, MAN2C1, MANSC1, MAP3K8, MCTP2, MED12, MED6, MFAP5, MMP24, MMP28, MNT, MOB4, MON1B, MRO, MROH8, MSRB2, MT1B, MT1M, MYCN, MYOCD, MYT1, NADK, NANOG, NCAPD3, NCOA5, NDUFB11, NIN, NLRP4, NLRP5, NR1H4, NR2F2, NSDHL, NTM, NUDT9, NUP50, OAF, OLFML3, OPCML, OR13A1, OR13H1, OR4L1, OR51D1, OR51F2, OR52B6, OR52E4, OR7A17, P2RX5, PABPC1L2B, PACS1, PAK1, PALM2AKAP2, PBDC1, PCDHB1, PCDHB5, PCNX2, PCSK1, PDHA1, PDPN, PHC1, PHF3, PHLDB2, PHOX2B, PIGS, PIGW, PIP5K1C, PIPOX, PIR, PKD1L2, PLA2G7, PLAU, PLD6, PLEKHB1, PLEKHG6, PLIN2, PMS2, PNISR, PNMA2, PNPLA3, POFUT4, POLE, POLR3F, POLR3G, POMGNT1, PPFIA3, PPHLN1, PPP1R2C, PPP2R3A, PREX2, PROC, PROX1, PRR16, PTK2, PTRH2, QTRT2, RAB15, RAB25, RAB4B, RAB7A, RAB9A, RAD54B, RARG, RASGRF2, RASSF8, RBPMS, RCHY1, REM2, REST, RFPL2, RGS6, RHCE, RHD, RHNO1, RHOXF1, RHOXF2B, RIF1, RIN2, RIPK1, RNASE11, RNF214, ROR1, RPS6KC1, RSPRY1, RUFY1, RUFY3, RUNX1, S1PR4, SALL2, SALL3, SCAMP5, SCGB3A2, SDS, SELENOH, SERPINB7, SFRP2, SH3PXD2B, SHCBP1, SIK3, SIRAL1, SLC10A2, SLC12A8, SLC22A23, SLC24A4, SLC39A11, SLC5A3, SLC7A7, SLCO1A2, SLFN12, SMAD9, SMARCE1, SMCO4, SMIM21, SNRPN, SNX20, SOX2, SOX6, SPIC, SPRED1, SPRYD3, SPTBN2, SPTBN4, SRFBP1, SRGN, SRPX, ST8SIA4, STAB2, STPG4, SUB1, SUPT6H, SYBU, SYN3, SYNE2, SYTL2, TAB3, TBL1XR1, TGIF2, THEM4, THRA, TIMCC, TIMP4, TMED6, TMEM123, TMEM255B, TMEM68, TMTC1, TNC, TNFSF8, TNRC6A, TOGARAM1, TOM1L2, TP53BP1, TPM1, TPM3, TPRX1, TPST2, TRAF3IP2, TRIM24, TRIM44, TRIML2, TSHZ1, TSLP, TSR1, TTC12, TTLL5, TUB, TXNDC16, TXNRD1, UBA1, UBE2C, UBE2S, UBE2W, USP12, USP20, USP28, USP44, USP54, USP7, VPS26B, VPS26C, WBP1L, WDR1, WLS, XAGE1B, YIPF4, ZBTB40, ZC3H12B, ZDHHC17, ZEB2, ZFP37, ZFP90, ZMYND8, ZNF20, ZNF320, ZNF382, ZNF398, ZNF532, ZNF556, ZNF630, ZNF84, ZSCAN31

Column: pone.0010709.s003.xls-OCT4_and_SOX2-OCT4_and_SOX2_motif_present
Genes (37): AEBP2, ANKRD40, ATXN3, BAZ2B, CA8, CCN2, CLEC4A, DEFB114, DYM, EBF3, ERCC4, FIGN, FLAD1, HAPSTR1, IL1RAPL1, JHY, MT1M, NANOG, NUDT9, NUP50, PAK1, PBDC1, PIP5K1C, PIPOX, RIF1, RIPK1, RNF214, RPS6KC1, SERPINB7, SLC12A8, SNX20, SPRED1, ST8SIA4, TBL1XR1, TPRX1, TPST2, TXNRD1

Column: pone.0010709.s003.xls-OCT4-only_OCT4_motif_present
Genes (105): ADNP, ALG9, ANO3, AR, ARHGAP32, ARHGEF26, AVEN, BARX2, BLMH, BRS3, CAMK2D, CCDC102A, CDH10, COG3, CRABP1, DHDDS, DPH6, DPPA4, EBF1, FAM156B, FICD, FOXC1, GAGE12H, GAGE8, GARIN5A, GBF1, GBX2, GFOD1, GHITM, GIMAP5, H2AC19, HOXD12, ID2, ID3, IGDCC4, JPT1, KLF7, KRTAP19-7, LGALS3, LMO4, LRRTM3, MCTP2, MED12, MED6, MYT1, NCAPD3, NR2F2, OLFML3, OR52E4, OR7A17, P2RX5, PABPC1L2B, PALM2AKAP2, PLIN2, PMS2, PNISR, PNMA2, PPHLN1, PPP2R3A, PREX2, PROC, PRR16, RAB4B, RAB7A, RAD54B, RASGRF2, RASSF8, REM2, RFPL2, RSPRY1, RUFY1, RUNX1, SLC10A2, SLC39A11, SLCO1A2, SNRPN, SOX2, SOX6, SPIC, SRFBP1, SRGN, SRPX, STAB2, STPG4, SYN3, SYNE2, THRA, TMEM123, TMEM255B, TNFSF8, TRAF3IP2, TRIM44, TRIML2, UBA1, USP12, USP20, USP44, USP7, VPS26B, XAGE1B, ZC3H12B, ZEB2, ZNF398, ZNF532, ZNF556

Column: pone.0010709.s003.xls-SOX2-only_SOX2_motif_present
Genes (58): ADGRL2, ANP32A, ARHGEF9, ARMCX5, ATP6AP1, BDNF, CACNA1C, CBR3, CBY1, CDR2L, COL12A1, CYP4F2, EMP1, FBXW11, FIBCD1, FOXB1, FZD5, GALNT8, GDF3, GPC6, GSPT2, GSS, HESX1, ICMT, IFI16, JADE1, KLHL5, KRT75, KRTAP11-1, MANSC1, MFAP5, OR13A1, OR13H1, OR4L1, PCDHB5, PCNX2, PHF3, PIR, PKD1L2, PLEKHG6, RAB9A, RHCE, RHD, RIN2, RNASE11, SALL2, SFRP2, SMARCE1, SUPT6H, TGIF2, TNC, TNRC6A, TOGARAM1, UBE2C, UBE2W, USP28, ZNF382, ZNF84

Column: pone.0010709.s003.xls-noOCT4_noSOX2-no_OCT4_and_no_SOX2_motif_present
Genes (238): A1BG, ADAMTS6, AKAP8, AMN, AMN1, APP, ARPC5L, ASCL1, ASPHD2, AUTS2, BAG3, BPIFC, CABCOCO1, CALY, CAPS2, CBFA2T2, CCDC191, CCDC85A, CCN5, CD300LB, CDC42EP1, CDHR1, CDYL, CEP57L1, CHD4, CIT, CLEC7A, CLRN1, CMTM1, COL21A1, COL4A1, CPT1B, CSF2RB, CSPG5, CTDP1, DAXX, DCLRE1C, DCUN1D1, DIDO1, DNAH5, DNMBP, DPYSL2, DRP2, DUSP6, DZANK1, EIF3H, EIF3K, ELP2, EMP2, ENOX1, EOMES, EPHB3, EPN1, ESX1, ETV1, EXOSC7, FAM90A1, FBXO15, FGF14, FGFR2, FLRT1, FMR1, FOXA2, FRAT2, FRS2, FTO, GABRA5, GAGE10, GAGE12E, GAGE12G, GAGE13, GAGE2A, GALNT1, GALNT17, GBP6, GCNT2, GCNT3, GGTLC2, GJC1, GNPDA1, GPR101, GPR3, GPR84, HBG2, HEPACAM, HHIP, HMGXB4, HOXB6, HOXC10, IFITM3, IFNAR1, IL11, IL2RG, IQSEC3, IRF8, KCNE4, KCNK10, KCTD10, KDELR3, KIAA0319L, KIFBP, KLHL13, KRT6B, KSR1, LBR, LGALS12, LGI1, LINGO1, LONRF3, LRFN5, LRIG2, LRP5, LRRC51, MACROH2A1, MAD2L2, MAGED2, MAN2C1, MAP3K8, MMP24, MMP28, MNT, MOB4, MON1B, MRO, MROH8, MSRB2, MT1B, MYCN, MYOCD, NADK, NCOA5, NDUFB11, NIN, NLRP4, NLRP5, NR1H4, NSDHL, NTM, OAF, OPCML, OR51D1, OR51F2, OR52B6, PACS1, PCDHB1, PCSK1, PDHA1, PDPN, PHC1, PHLDB2, PHOX2B, PIGS, PIGW, PLA2G7, PLAU, PLD6, PLEKHB1, PNPLA3, POFUT4, POLE, POLR3F, POLR3G, POMGNT1, PPFIA3, PPP1R2C, PROX1, PTK2, PTRH2, QTRT2, RAB15, RAB25, RARG, RBPMS, RCHY1, REST, RGS6, RHNO1, RHOXF1, RHOXF2B, ROR1, RUFY3, S1PR4, SALL3, SCAMP5, SCGB3A2, SDS, SELENOH, SH3PXD2B, SHCBP1, SIK3, SIRAL1, SLC24A4, SLC5A3, SLC7A7, SLFN12, SMAD9, SMCO4, SPRYD3, SPTBN2, SPTBN4, SUB1, SYBU, SYTL2, TAB3, THEM4, TIMCC, TIMP4, TMED6, TMEM68, TMTC1, TOM1L2, TP53BP1, TPM1, TPM3, TRIM24, TSHZ1, TSLP, TSR1, TTC12, TTLL5, TUB, TXNDC16, UBE2S, USP54, VPS26C, WBP1L, WDR1, WLS, YIPF4, ZBTB40, ZDHHC17, ZFP37, ZFP90, ZMYND8, ZNF20, ZNF320, ZNF630, ZSCAN31

Column: pone.0010709.s003.xls-MORE-MORE_motif_detected
Genes (7): DHDDS, DPH6, GSPT2, OR7A17, REM2, SERPINB7, UBE2C
